Source: Rummagene, which extracts columns of genes from supplementary tables. Genes are given as human symbols even where the study used another organism, and not in the table's order.

Genes (6): DCLRE1C, GAPDH, H2AX, PAXIP1, RECQL4, SMC6
Column: DataSheet1.docx-0-mRNA

Genes (10): DCLRE1C, DUT, GTF2H2, GTF2H5, H2AX, PAXIP1, RECQL4, SMC6, USP1, WDR48
Column: DataSheet1.docx-1-Gene

Paper: PMC11975882
